Source: Rummagene, which extracts columns of genes from supplementary tables. Genes are given as human symbols even where the study used another organism, and not in the table's order.

Genes (7): INO80, EP400, H2AB1, CENPA, H2AX, SSRP1, SRCAP
Column: fgene-13-1057846.nxml--Canonical_histone
Caption: pathologies where the function of the chaperones is compromised (“associated-like” syndromes) have been described (**Table 2**)  General aspects of known chromatin-remodeling and associated-like syndromesHIRAFANCD2, ATRXKMT2D, KDM6AMECP2CREBBPRSK2

Paper: PMC9709290
